Source: Rummagene, which extracts columns of genes from supplementary tables. Genes are given as human symbols even where the study used another organism, and not in the table's order.

Genes (1136): UFD1, HAGH, C6orf58, ECI1, NDRG1, SUPT20H, DDX17, STAT1, AKAP1, SRP68, SF3A2, ISOC2, STAM2, HNRNPF, XPO7, GAA, AHSA1, DDX50, POLDIP3, CPLX2, SNTB1, SMC2, PEBP1, HNRNPL, TRIR, APEX1, FSIP2, COX5A, RBM42, KIF1B, NONO, PEX14, RBM26, TWF1, LDHB, PDCD4, MAP1B, HMGN1, HSPA9, SAR1A, CDK1, CRIP1, PRPS1L1, SKP1, TPP1, RAB7A, PAFAH1B1, SEPTIN9, UQCR10, TMX2, STAP2, THOC2, TIMM50, UBA1, RFC3, MTX2, ARPC4, PSME3, OXA1L, HEXB, SFXN1, SPRR3, MSH6, HLA-C, CALR, PELP1, UBXN4, NEDD8, DDX5, P3H1, PSMG2, KIF5A, CHD5, MAVS, ACOX1, MTCH2, POLR2C, SEC63, RAB2B, STIM1, STRAP, PREB, RIF1, TXLNA, ARAP1, AP3D1, KRT35, CERS2, SRP19, DSG2, HNRNPK, TMT1A, DCTN1, TSR1, FDPS, LAD1, ACSL4, PLOD2, ALDH5A1, ACOT7, SULT1A2, CLPB, UQCRC2, HBD, UQCRQ, ATP5ME, HACL2, NIP7, EEF2, PRDX6, AZGP1, PPIB, ADRM1, APOH, COX11, MYG1, SMC4, RBM23, HACD3, AFG2A, CENPV, RBM8A, IDH3B, EIF2A, TMX1, SBSN, ING2, MYL6B, RNPS1, EMG1, CRIPT, SRPRB, EHD2, MUC5B, OXSR1, CNDP2, PFDN2, VAPA, FUBP3, DDOST, PSMD1, RHOB, IPO7, SF3A3, GMDS, VAPB, EBNA1BP2, H2AZ1, DSC1, VAMP1, PSMA8, MAP2, MRPL58, ALYREF, MTREX, MCCC2, SYNRG, IDI2, ERO1B, NASP, CSNK2B, DHRS2, CDC27, PKP1, TXNRD1, LYAR, HBS1L, EIF3M, COQ8A, CLIC1, MRTO4, CEBPZ, ARF4, DLD, SYNM, DBNL, EIF3E, TMA7B, SON, SRRT, RBM14, PTH2, SCD, TNPO3, ROCK2, PSMD3, TGM2, COA3, ATP5PD, PGM2, SF3B3, SMC1A, MIF, MTA3, ST6GAL1, RBX1, TES, NOP16, APOB, DNPEP, ACTN3, UTP20, ZMPSTE24, CDC5L, HMGA1, RBM25, FLNA, APOL2, OSBP, TSN, ELP1, TRA2B, UBE2K, RAB5C, EIF3G, SNX5, HGD, DDX1, RBM15, RACK1, FLOT2, RGPD2, CNPY2, OAT, DTD1, VAMP8, KPLCE, NUMA1, PMM1, VCL, RRP15, LPP, SAE1, SRSF7, G6PD, NOLC1, PRDX2, ADK, MCU, DPM3, ABCE1, ETHE1, NELFB, WIPI1, SPART, MAGT1, PDCD11, LUC7L, EPPK1, PCCB, QNG1, NOP14, PPME1, TIMM44, MYO1C, PSME1, AIFM1, SLC25A10, ERG28, SSRP1, KYNU, ACTA1, AHCY, EIF3J, LBR, DHRS1, DNPH1, G3BP1, ERP29, BLMH, AGK, SRSF6, MINK1, GSTM3, BMS1, NOP58, GNL1, FKBP3, IPO9, FARP1, SQOR, PUM1, LSM8, C1QBP, SRSF1, TEX2, HNRNPR, SMU1, PNPO, RAB34, DDI2, WDR1, EMD, AP1S1, MYO1F, ESYT1, DDX6, MSH2, ANXA1, COASY, SDHA, SDHB, H1-0, CSDE1, RFC2, IST1, LMO7, AVIL, HINT1, TERT, HKDC1, NHP2, TKT, RAB35, SAMM50, CNNM2, TMED4, MTAP, MCM4, RSL24D1, CBR3, VPS29, SARNP, MATR3, MCMBP, PUM3, PRG4, ZW10, BUD23, BTAF1, TIMM13, SNRPD3, CCAR1, ASAH1, EDC3, FN1, NCBP1, TPP2, ARF6, KTN1, RBL1, SF3B5, ESF1, NUFIP2, ANXA11, TRAP1, RAB5A, CCN2, CDK6, PRDX3, AP2B1, CELF1, TASOR, CPVL, EMC7, POLR2A, TGM3, RPS19BP1, THOP1, PPP1CB, RAD50, AP2A1, PLOD1, MAGOHB, PRKRA, RDH13, ARCN1, CCN6, GNAI3, ELAVL1, TMED9, UGDH, BCCIP, PWP2, MCM7, RALY, HSDL2, CYB5B, BCAM, ACADS, RGS11, CPT1A, SF3B1, ELOB, PDIA4, NPM1, WDR33, H1-10, PHF5A, COPE, RBM4B, STT3A, MPC2, RRM1, FKBP2, ATP5PF, ARL6IP5, RDH11, RPN2, RAB8B, TBCB, STAT3, UBA6, PRPF31, SUMO3, PPIH, ERO1A, CASP3, HK3, RPSA2, TMED1, LAMC1, ALDH2, IDH3G, PARP1, SNRPA, TMED5, COPZ1, MFN2, CALU, FAF2, APEH, STRN4, KPRP, OTUB1, SAP18, MTDH, HADHB, FUBP1, GIPC2, HNRNPD, NOP56, TJP2, H2AC25, WDR46, TPR, HAT1, P4HA2, MCTS1, TFPI, MGST1, SUN2, COX7C, NDRG3, SCRIB, PRDX5, ARFGEF2, CIRBP, PHB2, DDB1, EIF3B, NUDT5, RAP1A, EEF1G, FLOT1, AGFG1, PPID, HADHA, SGTA, ABCD3, SNW1, TACC2, TMED2, CLIC4, GSX1, CUTA, TCEA2, NBEA, MT1A, ATG4B, ALDOC, PHGDH, UBE2Z, GAMT, PYM1, HMGA2, ANXA5, ACOT9, ACSF2, GLRX5, HARS1, SNRPD1, CKAP5, LMAN1, COPB2, CYCS, USP9Y, UTP11, NOC2L, PTMS, IGF2R, STAU1, VBP1, PON2, UMPS, VDAC2, NAA16, CBS, GALE, DIS3, CCDC88C, RCN2, PTPN2, RP9, LSM12, TOP2A, ACAD9, XPO1, DFFB, WDFY1, TIAL1, PGM3, GLRX3, PARK7, COPB1, PCBP1, NSUN2, FTCD, ADAR, DNMT1, LARP1, PCNP, DFFA, PDS5A, ADAM9, TTC38, DCXR, AP1G1, CUL4A, SRSF9, UQCRC1, SRP54, WDR18, TFRC, P4HA1, VPS35, CCAR2, XPO5, SNX9, TRIP12, PTGR1, RO60, BOLA2, CLMN, AP3B1, WDR77, SF3B2, COPS5, MCM2, RBM3, CARM1, ARL1, DDX21, CNN2, GRWD1, TMA16, MAP4, ICAM1, SNRPD2, PDIA5, CUL1, HUWE1, CLPX, ASNS, MANF, HSD17B10, EIF3L, EIF3F, ACSL1, CAP1, AP1M2, EBP, DAG1, DECR2, ESPN, SNAP91, SBDS, NME8, UBE2O, GMPR2, WDR3, CDC37, PGP, NUCKS1, RABL6, A1CF, DDX27, CSRP1, TSFM, LMAN2, MYH10, AP3S1, FEN1, LUZP1, HEXA, COX6C, RCL1, RAN, APOE, DDX10, DDX18, GANAB, ACY1, ASPH, SYK, MMS19, ABCF1, TOMM34, MESD, AGFG2, WFS1, EMC1, HNF4A, AIMP1, RAC3, GSTA3, PPT1, NPC2, RPL14, NPLOC4, ILKAP, CNP, UTP3, PPP1R12A, IPO4, DHCR7, ELOC, ARPC2, PLIN2, IWS1, KIFC1, SLC12A7, EIF3A, DGAT1, GSTK1, ACAA1, DHX29, PTMA, MYH14, THOC6, TFB1M, ADPGK, HDGF, ADH4, F11R, NXF1, NUCB1, HMGN3, DDX24, OGFR, GALK1, TBL3, LMNB1, PDCD5, GFM1, P4HB, ZNF24, NQO1, HMGB3, CSE1L, SMC3, CPSF6, OLA1, UIMC1, NUP85, HM13, ERH, RRS1, PEPD, AMT, SYNC, ALDH18A1, EIF3I, PCBP2, ECH1, PRPS2, ARF5, FN3K, GFPT1, GET3, LMNB2, PGAM5, PLIN3, SP100, BAX, RFC4, ECI2, CPSF7, VDAC3, NTMT1, TLN1, DENR, TOMM22, RAB21, MTA1, YKT6, ACSL3, PLEC, DDX42, PPIL1, UPF1, DKC1, THEM6, TGM1, NUP50, DPP4, RBBP7, STIP1, ILF2, LMNA, NOL10, CAPZB, QDPR, AHSG, TRAM1, CDS2, CPNE1, SNX3, FBXO2, NUP98, NAT10, CUL3, U2AF2, APMAP, ZBTB2, NOP9, VAT1, DHX9, CYRIA, HCFC1, BST2, IVD, XRN2, COX15, MT-CYB, RALYL, DPP3, ATXN10, RAB14, PIN4, SAFB, UTP15, ABCD2, SCP2, SART3, UBTF, BAG6, TFG, CRYL1, OGDHL, GET4, POLR1C, DDX4, RCC1L, PA2G4, PGK2, KHSRP, GNAS, TBCA, ZFYVE19, PRDX4, SCRN1, MVP, SAFB2, PSMD8, HGS, ACBD3, TUFM, EEF1B2, S100A6, BLVRB, GRHPR, DCTN2, RTRAF, MOV10, ZFR, CNNM3, HPD, PSMG1, VASP, SRRM2, NME1, NSF, COX5B, WDR12, ETFA, LARP4, EEFSEC, SRPRA, SUMF2, LASP1, PNO1, UBC, RHOG, ADH5, ILF3, PPP1R3A, MTPN, GSTO1, HSDL1, PRPF19, ATP5F1E, RER1, RBBP6, HDAC3, MLEC, ACOT6, ANXA4, PUF60, NAA11, FSCN1, TOMM20, EIF3D, CNBP, CLINT1, AP3M1, PRKDC, STMN1, DAD1, ASF1A, RRP12, CPNE3, CHMP5, DPM1, RRP1B, OCLN, CHDH, RBBP4, DCTD, FUS, PYGM, PYCR2, TMED3, BPNT1, KIF4B, MT-CO2, PRDX1, CRKL, SF3B6, ATP5MG, NOMO2, RBM28, CRIP2, PCLAF, SULT2A1, MAST4, SHB, SRSF8, DNM1L, EDF1, UFM1, CISD1, RRAS, NAA50, SIX5, HINT2, RBM12, ARPC3, PPIG, G3BP2, OSGEP, ANXA7, RRP1, RTN4, RIOX2, FBXO22, TNNC2, PEG10, DDX47, CALD1, ENSA, GRN, PMPCB, PPIL3, EIF3H, PGM1, NKAPL, MYL9, ACADM, DDX46, CYB5A, FKBP5, TRIM28, LSR, COMT, PGAM4, BOP1, PECR, PHB1, SURF4, PRORP, STT3B, PEG3, SHPK, ACSS3, SGPL1, FLNB, PPP5C, ABCF2, PTGES2, TPM1, SRRM1, PABPC5, RAB10, AIMP2, ACTN4, COPA, TECR, LAMB1, SMNDC1, NMD3, PPAN, RPN1, ZGPAT, SPAG1, NUP37, SPCS2, DCTN5, ARPC5, ACLY, RAB4A, WBP11, HMGB2, COPG2, RSF1, API5, CNPY3, FKBP4, CTBP2, LLPH, MGME1, MAZ, SND1, SRP14, ZYX, ADD2, TXNL1, CDC20, EIF1B, MOGS, SRSF3, UTP18, NOL7, HNRNPU, FABP1, PCID2, TAF15, PSMD2, NOL6, DCD, SF3B4, MXRA7, VTA1, SRPK2, ADIRF, NUDT21, OPA1, UBE2I, PPIF, ARF3, PSMD7, UQCRB, DECR1, HACD2, PSMD4, ESYT2, SCO1, EFHD1, TPD52L2, PAK1, PPP6R3, EEF1D, UBXN1, PTBP3, UBR4, CNN3, EHBP1, CBX1, PSMF1, MBNL2, DHX15, PSME3IP1, GBF1, CDV3, CHTOP, PYGL, NFS1, SFPQ, ITIH2, FMO5, DEK, PAIP1, CAND1, DCPH1, U2SURP, ASGR2, ACAT1, PLK1, AGO2, PSMD6, TYRP1, GNS, UCHL5, CHERP, CTSA, FAS, ETFB, TBL2, MTUS1, SARDH, FMR1, SAR1B, HYOU1, LETM1, ALDOB, DDX56, POLR2B, NOP2, SEPTIN7, UCHL3, KPNB1, TCEA3, HIGD2A, SACM1L, MYH9, IDE, NOB1, LSG1, BAG2, PPM1G, TNPO1, TMED7, HNRNPM, NMT2, GNL3, WDR43, PDIA6, PPP1CA, HDAC2, LSM4, NEURL1, TMCO1, LZIC, RCC1, GLDC, RHOA, S100P, RCC2, DDAH1, BCAP31, GNAL, COG7, ATP5PO, RAB15, HSPB1, ZFP42, DDX54, TACO1, CPSF1, MCM6, AHCTF1, NSDHL, ASGR1, HNMT, ANXA6, TWF2, CPSF2, CSK, NUDC, XRCC5, NIN, ARSB, SCAF8, SLIRP, RHOJ, EGLN1, SNX1, MYO1A, ADNP, PCNA, ITPA, B3GALT4, LCK, PIGT, SNX2, EIF3K, PDIA3, EPCAM, TOMM40, SRP72, AUP1, ATOX1, DLG1, GMPPA, KLC2, IMP4, RALA, RAB18, PUS1, TKFC, CD99, DUT, PABPN1, BUB3, DRG1, VDAC1, MCM5, CIAO1, BLOC1S1, MCM3, FAHD1, EWSR1, XRCC6, NUP93, XYLB, JAGN1, LAMP1, STOM, GCN1, AP1B1, HPRT1, SF3A1, RFC1, TRAPPC14, PSME2, PSPC1, DSG1, SEC13, NUTF2, MSI2, MAT2B, RTCB, EDC4, UBE2M, AGTRAP, SCFD1
Column: ao6c06622_si_002.xlsx-Table4-Unnamed_1

Paper: PMC13520555
